Paper: PMC3743824
Gene lists read by software from the paper's tables and supplementary files (Rummagene). Names were converted to human gene symbols, whatever the organism studied; row order is not kept.

Column: pone.0070792.s004.docx-0-Gene; pone.0070792.s007.docx-0-1; pone.0070792.s008.docx-0-Gene; pone.0070792.s006.docx-0-Gene
Caption: and analyses on continuous manner of glycated hemoglobin A1C can be found in supplementary (**Table S1**)  Characteristics of genotyped SNPs. Abbreviations: 5UTR, 5′-untranslated region; 3UTR, 3′-untranlated region.(DOCX)  Click here for additional data file
Genes (16): ADAMTS9, ARAP1, BCL11A, CDC123, CDKN2A, CDKN2B, HNF1B, IDE, KCNQ1, LGR5, NOTCH2, PRC1, SLC30A8, THADA, TSPAN8, WFS1

Column: pone.0070792.s005.docx-0-Unnamed_1
Caption: on continuous manner of glycated hemoglobin A1C can be found in supplementary (Table S1, **S2**)  Associations between SNPs and risks of type 2 diabetes. Abbreviations: 5UTR, 5′-untranslated region; 3UTR, 3′-untranlated region. a Models were adjusted for age, sex, BMI, smoking, skin lesion, and arsenic in drinking water using penalized splines. b Q-values were 0.247 for rs17070905, 0.408 for rs17070967, and 0.247 for rs6766801 using FDR method.(DOCX)  Click here for additional data file
Genes (15): ADAMTS9, ARAP1, BCL11A, CDC123, CDKN2A, CDKN2B, HNF1B, IDE, KCNQ1, LGR5, NOTCH2, PRC1, SLC30A8, THADA, WFS1
